Gene lists read by software from the paper's tables and supplementary files (Rummagene). Names were converted to human gene symbols, whatever the organism studied; row order is not kept.

Genes (5): CFL2 GPX4 PSEN1 SLC7A11 TFRC
Column: KBIE_12_2010369.nxml--Unnamed_0
Caption: β-actin and U6 were used as internal references, the primer sequences were list in **Table 1**  Primer sequencecirc-PSEN1PSEN1GPX4SLC7A11TFR1miR-200b-3pCFL2β-actinU6

Paper: PMC8809929
